Paper: PMC13157614
Gene lists read by software from the paper's tables and supplementary files (Rummagene). Names were converted to human gene symbols, whatever the organism studied; row order is not kept.

Column: v1.xml-Table_3-Pathways_affected_in_Control_and_Notch2em1Ecan_cells
Genes (23): EGF, EGR1, GATA4, GNAS, IKBKB, IL17A, IL1A, IL1B, IL4, IL6, MAP2K1, MEF2C, MRTFB, MYOCD, NTRK2, SRF, TBX5, TCF7L2, TEAD1, TEAD2, TEAD3, TGFB1, TGFB3

Column: v1.xml-Table_4-Pathways_affected_in_Control_and_Notch2em1Ecan_cells
Genes (19): AGT, BMP4, BMPR2, CXCR4, EFNB2, FN1, FOXC1, FOXC2, IHH, ITGAV, PDGFC, PTGIS, PTH, RUNX2, SMAD1, SPP1, TGFB1, TNC, TNF
